Source: Rummagene, which extracts columns of genes from supplementary tables. Genes are given as human symbols even where the study used another organism, and not in the table's order.

Genes (25): ACTR6, CCND1, CD48, CLK1, DDX3X, DNAJB1, DUSP1, ELL2, FOS, FOSB, GAB1, IL16, JUN, LTBR, MMP2, MSRB1, PRKAA1, PSAP, RXRA, SATB1, SGK1, TNFAIP8, USP18, USP47, ZNF331
Column: 2052-1839-14-7.nxml--Symbol
Caption: to cGVHD and SSc identified 7 genes that were previously linked to GVHD (Table **1**)  Gene candidates for skin manifestation of cGVHDJUNLTBRCD48CCND1FOSIL16CLK1MMP2DDX3XGAB1FOSBTNFAIP8PSAPSATB1DUSP1USP18DNAJB1ELL2SGKRXRAZNF331PRKAA1SEPX1ACTR6USP47

Paper: PMC4021691
